Paper: PMC5287433
Source: Rummagene, which extracts columns of genes from supplementary tables. Genes are given as human symbols even where the study used another organism, and not in the table's order.

Column: fpc-27-089-s001.docx-8-Gene
Caption: SUPPLEMENTARY MATERIAL
Genes (36): NAT1, CYP3A5, SLCO1A2, NR1I2, SULT1A1, ABCG2, ABCB1, SLC22A6, CYP1A2, UGT2B15, CYP2C9, CYP2E1, CYP2A6, SLCO1B3, UGT1A1, CYP2B6, CYP2C8, SLC47A2, SLC22A2, SLC15A2, CYP2D6, GSTM1, UGT2B7, CYP1A1, SLC47A1, CYP2C19, NR1I3, CYP3A4, UGT2B17, TPMT, NAT2, SLCO2B1, DPYD, ABCC2, SLC22A1, SLCO1B1

Column: fpc-27-089-s008.xlsx-Variants_list-GENE
Caption: SUPPLEMENTARY MATERIAL
Genes (91): CHST5, SLC22A12, SLCO2B1, CFTR, ALDH1A2, CAT, SULT2A1, ABCB6, CYP2C8, XDH, CYP11B2, SLC47A1, ABCB1, CYP11B1, CYP1B1, CYP1A1, SLC22A6, SLCO1A2, CYP27A1, SLC7A8, UGT1A3, CYP11A1, ABCG2, HSD17B14, GSTT1, ABCC8, SLCO1B1, SLC22A13, DHRS13, SLC13A1, GSTM3, UGT1A9, SLC22A7, CYP3A4, NR1I3, HNMT, CYP2B6, UGT1A1, ABCC11, CYP2A7, ABCB5, CYP2R1, NOS3, SLC47A2, SLC22A1, ALDH3B2, SLCO5A1, DHRS4L2, ABCC4, GSTM5, ARSA, ABCG1, GSTM1, ATP7A, PON3, CYP2C9, ABCA1, DPYD, DHRSX, GSR, ABCC3, UGT1A7, SLC22A2, SLC15A2, GSTO1, SLC22A5, CHST10, TPMT, CYP2D6, SLC22A14, SLC15A1, CYP2A6, UGT2B7, ABCA4, SLC22A8, PDE3A, CHST12, NAT1, SLC22A16, SLC22A17, CYP2C19, AOX1, ALDH7A1, DHRS1, UGT1A10, ABCC2, SULT1A1, SLCO1B3, CYP1A2, ADH1B, SLC22A9

Column: fpc-27-089-s003.xlsx-allADME_CodingSNVDpStats-GENE
Caption: SUPPLEMENTARY MATERIAL
Genes (293): SLC27A1, MGST1, ARSA, HSD11B1, SLC67A1, SLC2A5, GSTCD, CYP39A1, SULT1A1, SLC10A2, SLCO6A1, CYP3A4, SLCO1B1, NNMT, SULT1B1, GPX7, FMO2, CYP4F2, SLC15A2, DHRS12, SLC22A12, GSTP1, UGT1A6, ADH1B, CYP4F8, CYP27B1, ABCC4, UGT1A8, GSR, GPX1, CHST9, GSS, PLGLB1, GSTT2, SOD2, CYP4B1, HNMT, SLC22A10, ALDH3A1, CYP2J2, CHST3, ABCC2, ADHFE1, GSTT1, AOX1, SLC22A6, PDE3B, KCNJ11, CYP11B2, ABCB5, SLCO3A1, SULT1C2, CYP21A2, SLC7A5, CYP1B1, SLC28A1, GSTM3, GSTA5, FMO5, SLC22A16, CYP27A1, CBR3, SLC16A1, HAGH, NR1I2, AHR, HNF4A, UGT2B10, DHRS13, SLC13A3, SLCO5A1, SLC7A8, TPMT, GPX2, ALDH3B1, UGT2B4, SLC22A11, CYP1A2, CYP4A11, DPYD, UGT1A9, CYP2A7, CYP2R1, ABCC6, UGT1A3, GSTK1, SLC28A2, ALDH1B1, GSTM5, DHRS3, SLC22A4, SLC47A2, CYP1A1, GSTM4, HSD17B11, CHST8, UGT1A5, ABCB4, ABCB7, NOS3, CYP2C19, CYP2C18, CHST1, MAT1A, PPARG, CYP24A1, ABCC1, EPHX2, ABCB1, PDE3A, METAP1, ABCC12, ALDH6A1, UGT1A10, DHRS4, ATP7B, UGT2B17, MPO, ABCC11, CYP2A13, CYP4F12, RXRA, SLC22A17, TAP1, CYP11A1, GSTA1, DHRS7B, SLC15A1, SLC51A, ALDH2, ALDH1A1, CYP2D6, CYP4F11, CYP3A7, SLC5A6, ABCC10, SLC6A6, ABCG2, GSTZ1, SLC28A3, ADH1A, GSTA3, MGST3, PON3, CBR1, PPARA, SULT2B1, CYP20A1, SLC22A13, DHRS2, ABCA1, CYP7A1, CYP3A5, UGT8, IAPP, POR, SLC10A1, SLC22A15, DHRS9, SLCO4C1, DPEP1, PPARD, UGT2B11, SULT4A1, CES2, UGT1A1, UGT2B28, SLC22A8, SLC2A4, CDA, ALDH1A3, ABCB8, SULT1A3, CFTR, FMO4, SLC19A1, CYB5R3, CYP17A1, CYP2D7, MGST2, SLC22A1, DHRS4L2, GSTO1, CYP2B6, SLCO2B1, PON1, CHST11, CYP2F1, GSTM2, CYP2A6, CYP19A1, SLCO1B3, ALDH3A2, GPX3, CYP26C1, ATP7A, CYP46A1, ALDH3B2, CHST2, PON2, SLC22A5, SLC22A9, CYP4Z1, CYP2E1, DDO, SULT1A2, ADH6, CYP4F3, CYP2C9, SLCO1C1, CYP8B1, GSTA4, CYP26A1, NAT2, SLC22A14, SLC7A7, SULT2A1, TAP2, CAT, ADH4, ADH7, ADH5, SLCO1A2, ABCG1, FMO1, ALDH8A1, SLC22A3, SLC29A2, CYP2C8, SULF1, SLC22A7, ALDH7A1, GPX4, UGT2B7, XDH, SLC51B, ARNT, PNMT, ALDH1A2, ABCC3, CHST7, DHRS1, GSTM1, UGT2A1, CHST13, ABCC5, DHRS7C, EPHX1, CYP11B1, CHST10, ABCC9, ALDH9A1, DHRS7, FMO3, ABCB11, ALDH5A1, CES1, NOS2, CHST4, CHST12, GSTO2, SLC47A1, SLC13A2, ABCB6, CYP51A1, CHST6, SLC29A1, CHST5, HSD17B14, CYP2S1, SERPINA7, SLC13A1, CYP3A43, SLC22A2, ALDH4A1, NR1I3, SULT1E1, SOD3, GSTA2, CYP7B1, GPX6, NAT1, UGT2B15, NOS1, DHRSX, SLCO4A1, ABCC8, GPX5, UGT1A4, SLCO2A1, UGT1A7, SOD1, ABCA4

Column: fpc-27-089-s003.xlsx-consADME_CodingSNVDpStats-GENE
Caption: SUPPLEMENTARY MATERIAL
Genes (267): DHRSX, CYP7B1, UGT2B15, SLC47A2, SULT4A1, CYP26A1, HNMT, CYP3A7, PON2, SULT1A2, CYP39A1, SLC22A13, ALDH7A1, HAGH, SLC6A6, ADH6, GSTCD, UGT2B17, SLC13A3, ABCC3, CYP2J2, ABCB8, TAP1, SLC7A7, SOD1, GSTA5, ABCA1, TAP2, SLC27A1, NR1I3, CYP4A11, CYP27A1, CYP17A1, PON1, SLCO5A1, GSTM2, SULT1A3, CHST3, UGT1A1, ADH1A, SLC22A9, NR1I2, ABCC9, GSTA3, NOS2, SULT1C2, SLC7A5, CYP3A5, CYP1A1, ALDH5A1, SLC22A14, SLC10A2, DHRS7, PLGLB1, SLC13A2, UGT1A7, GSTM4, GSTM1, MGST3, CYP2R1, CHST6, SLC29A1, CYP1B1, XDH, ABCC10, SLC22A5, ALDH6A1, CYP2C9, ALDH1B1, CYP8B1, CYP51A1, FMO5, ALDH4A1, SLCO2B1, MGST2, HSD17B11, CYP2C19, CYP21A2, CYB5R3, HSD11B1, GSTT2, MGST1, CYP4F3, CYP4F2, GSTO2, GSTM5, UGT1A5, SLC29A2, CYP11B1, UGT1A8, GSTA1, ALDH2, DPYD, EPHX2, ABCB6, ABCC5, EPHX1, HNF4A, SLCO4A1, AOX1, CYP3A43, ABCA4, NOS3, ALDH1A3, SLC22A7, CHST13, CYP2A6, GSTZ1, ADH7, CYP4Z1, UGT2B11, SLC51B, SLC16A1, DHRS4, SLC22A16, AHR, CBR1, ABCB7, NAT1, FMO2, ABCC8, SLC13A1, ALDH9A1, CYP4B1, SLC28A1, CHST1, CFTR, ABCC4, SULT2A1, CYP2C18, DHRS7B, SLC10A1, ABCB5, ABCB1, SULT2B1, CYP2A7, UGT1A4, NAT2, PPARA, DHRS12, ALDH8A1, ADHFE1, CYP1A2, PNMT, CYP2A13, PDE3B, UGT1A6, FMO3, DHRS3, ATP7A, DHRS9, PDE3A, SLC22A6, ABCC2, CYP27B1, UGT1A9, CBR3, HSD17B14, SULT1E1, KCNJ11, ALDH1A2, CYP2E1, ABCG2, UGT1A10, SLC22A1, SLC47A1, SLC2A5, PON3, ADH4, CYP26C1, CYP11B2, CYP4F11, UGT2B7, SLC22A11, CYP2S1, CYP2F1, SULF1, UGT8, GSTO1, ALDH3B2, ABCC11, SLC7A8, SLC15A2, ARNT, GPX5, CYP20A1, UGT2A1, SLCO2A1, CYP7A1, SULT1A1, CHST2, DHRS4L2, SLCO1B3, MPO, CHST8, ABCB4, SLC2A4, FMO4, GSS, CHST4, SLC22A4, SLC22A8, SLCO1A2, CYP3A4, GSTK1, ABCC6, CES2, CYP46A1, UGT1A3, CHST11, SLC28A3, FMO1, SLC67A1, SLC19A1, GPX7, DHRS2, CYP24A1, SLCO3A1, CHST5, SLCO6A1, CDA, PPARG, SLC22A17, SERPINA7, DHRS1, CHST10, GSTA4, DPEP1, ALDH3A1, ARSA, ALDH1A1, ABCC12, ALDH3A2, ABCG1, GSTM3, ADH1B, SLC22A2, SLC22A12, DDO, GSR, CYP11A1, CAT, SLC5A6, SLCO1B1, RXRA, CYP2C8, GSTA2, MAT1A, SLC15A1, CHST12, CYP19A1, UGT2B28, SLCO1C1, TPMT, IAPP, SLC51A, SLCO4C1, DHRS13, PPARD, CYP2D6, SLC28A2, NNMT, SLC22A3, SOD2, CYP2B6, SULT1B1, CES1

Column: fpc-27-089-s003.xlsx-consADME_CodingIndels-GENE
Caption: SUPPLEMENTARY MATERIAL
Genes (19): SULF1, SLC28A1, FMO4, TPMT, MGST1, EPHX2, CYP2J2, SLC13A2, SLCO4C1, ABCC12, CYP2F1, CYP2D6, DHRS4L2, CYP4B1, ABCB6, CYP2A13, SLCO2B1, GSTO1, SLC16A1

Column: fpc-27-089-s005.xlsx-GSK_KnownADMEVariants-GENE
Caption: SUPPLEMENTARY MATERIAL
Genes (73): POR, SLCO1B1, SLC22A4, CYP2C19, UGT1A10, SULT1A1, ABCC1, TPMT, SLC22A2, ABCB11, CYP2D6, SLC28A2, GSTM1, DPYD, GSTT1, NAT1, CYP2E1, UGT1A9, ADH1B, SLC22A6, SLC10A1, SLC47A2, UGT2B7, SLC47A1, UGT1A8, NR1I3, ABCC3, SULT1A2, ALDH2, SLC22A8, SLC15A1, SULT2A1, ABCG2, UGT1A4, ABCC2, SLC22A1, UGT2B15, SLC28A1, UGT1A7, UGT2B4, SLCO1B3, SLC22A5, SLCO2B1, CYP1A2, ADH1C, UGT2B17, SULT1E1, UGT2B28, UGT2B10, AHR, UGT1A5, SULT1C2, ABCB1, UGT1A3, NR1I2, CYP2C9, SLC15A2, SULT4A1, CYP2B6, SULT1A3, CYP1A1, SLC28A3, CYP2A6, UGT1A6, CYP3A5, UGT1A1, CYP3A4, ABCC4, SLCO1A2, FMO3, CYP2C8, GSTP1, NAT2

Column: fpc-27-089-s005.xlsx-Reference_Databases-Genes
Caption: SUPPLEMENTARY MATERIAL
Genes (18): GSTT1, ABCB1, SLCO1A2, SLCO2B1, SLC22A2, SLCO1B1, GSTM1, SLC28A2, FMO3, SLCO1B3, ABCC4, SLC28A3, ABCC2, SLC15A2, TPMT, GSTP1, SLC28A1, SLC47A1

Column: fpc-27-089-s002.xlsx-ByGene_DepthStats-GENE
Caption: SUPPLEMENTARY MATERIAL
Genes (294): SLC22A8, NOS2, GSTK1, PON1, ADHFE1, SLCO1B1, DHRS2, CHST10, SLC28A3, SLC22A14, FMO4, DHRS7, SLC27A1, CYP11B2, SLC28A1, DHRS7B, ABCB7, MGST3, GSTZ1, SLC28A2, ABCC2, NAT1, ABCC5, UGT1A9, CYP4F11, SULT2A1, ADH4, ALDH4A1, CYP1B1, CYP2B6, SLC15A2, CYP2C8, PON2, CYP19A1, SULT1A3, PDE3B, CYP2J2, PDE3A, ALDH1B1, CYB5R3, SLC47A1, UGT1A5, CYP3A5, UGT2A1, CHST3, ABCB6, CYP39A1, CYP27B1, ABCB4, ABCC8, SOD2, DHRS1, DPEP1, CAT, CYP46A1, PPARD, CYP2F1, GPX2, PLGLB1, SLC2A5, SLC22A10, SULF1, ABCA1, ALDH8A1, ABCC4, SLCO1B3, NAT2, ALDH3B2, CES2, ALDH1A3, ABCC10, CYP4B1, SLC22A11, SLC15A1, ADH7, ADH5, CYP11B1, CYP4Z1, SLCO4A1, ADH1A, SULT4A1, UGT2B15, GPX3, CBR3, CYP17A1, DHRS12, KCNJ11, SLC22A17, SLCO1A2, CYP11A1, ABCC3, SLC22A12, CYP4F3, CYP4F2, CYP20A1, CYP27A1, UGT1A8, CYP26A1, ALDH1A1, CYP3A4, TPMT, SLC5A6, NR1I2, CYP1A1, HSD11B1, SLC22A16, ABCC1, HSD17B11, CYP3A7, EPHX2, CYP3A43, HNF4A, UGT2B7, ABCC11, SLCO1C1, SLC2A4, SLC22A4, CYP2A7, XDH, RXRA, GPX5, NNMT, GPX7, ALDH6A1, IAPP, SLC22A5, SLC47A2, GSS, UGT1A7, GSR, SLC13A3, MGST2, ALDH3A2, NR1I3, CYP2A13, CYP7A1, UGT2B10, UGT1A4, SLC10A2, GSTM5, GSTM1, SLCO4C1, CYP2C9, GSTA1, SLC22A7, UGT2B4, PON3, METAP1, SLC7A5, FMO2, SULT1E1, DDO, UGT1A1, GSTO2, GSTA5, SLC29A2, CHST13, DHRSX, DHRS7C, NOS1, SLC7A7, SLCO2A1, UGT1A3, SLC10A1, AHR, ALDH9A1, SLC13A2, GSTM2, UGT8, DHRS4L2, CYP2S1, CHST9, CYP2D7, GSTA3, MPO, ABCB8, ALDH5A1, SLCO2B1, DHRS13, CHST5, ARNT, ALDH3A1, SLC29A1, ABCB1, CYP2A6, UGT2B28, CYP4F8, SLC22A15, SLC13A1, FMO3, ABCC9, SOD3, NOS3, PPARG, GPX4, GSTO1, DHRS4, CYP7B1, GPX1, CHST6, CYP4A11, CHST2, SULT1B1, MAT1A, PPARA, SULT1A2, GSTT2, SULT1C2, ABCC12, CES1, GSTM3, ATP7B, CYP2D6, CHST1, CHST4, GPX6, CYP2R1, SLCO5A1, DHRS9, CYP2C18, SLC7A8, SOD1, ADH1C, UGT1A10, ABCB5, SLC22A2, CYP24A1, CHST12, UGT1A6, ABCA4, SLCO3A1, FMO5, CDA, CYP2E1, SULT1A1, CYP51A1, DHRS3, SLC22A13, ABCC6, CBR1, CYP21A2, SLC6A6, CYP4F12, CHST11, UGT2B17, GSTA4, TAP1, SLC51A, TAP2, ALDH3B1, SLC22A9, GSTT1, SLC22A6, SLC51B, POR, PNMT, CHST7, ALDH7A1, HAGH, GSTCD, CYP2C19, HNMT, ATP7A, CYP1A2, SLC22A1, ALDH2, UGT2B11, ABCG2, ARSA, CYP26C1, SLC22A3, ALDH1A2, AOX1, ABCB11, GSTM4, SLC16A1, CYP8B1, GSTP1, HSD17B14, EPHX1, ADH1B, GSTA2, CHST8, FMO1, ADH6, SERPINA7, DPYD, SLCO6A1, ABCG1, MGST1, SLC19A1, SULT2B1, SLC67A1, CFTR

Column: fpc-27-089-s004.xlsx-CorePharmADME_VariantDepthStats-GENE
Caption: SUPPLEMENTARY MATERIAL
Genes (31): ABCC2, CYP3A5, GSTP1, DPYD, GSTM1, CYP2C9, UGT2B15, SULT1A1, CYP3A4, CYP2B6, UGT1A1, CYP1A2, CYP2C19, SLCO1B1, SLC22A2, UGT2B7, CYP2C8, CYP1A1, NAT2, NAT1, ABCB1, TPMT, SLC22A6, CYP2E1, SLCO2B1, CYP2D6, SLC15A2, SLCO1B3, SLC22A1, ABCG2, CYP2A6

Column: fpc-27-089-s006.xlsx-suggestedAdditions_DMET-Unnamed_8
Caption: SUPPLEMENTARY MATERIAL
Genes (21): NR1I2, DPYD, SLCO1B3, SLC47A2, ABCC2, UGT2B17, SLC47A1, CYP2B6, CYP2A6, CYP2C19, NR1I3, SLCO2B1, NAT2, CYP2E1, SLCO1A2, CYP1A1, SLCO1B1, UGT1A1, UGT2B15, CYP2D6, SLC22A1
